Gene lists read by software from the paper's tables and supplementary files (Rummagene). Names were converted to human gene symbols, whatever the organism studied; row order is not kept.

Genes (57): AKIP1 ALDH1A3 ANXA2 BOP1 CARHSP1 CDC20 CDCP1 CDH3 CXCL1 EHD2 EIF4EBP1 ERO1A FLNA FTL GPR68 GPRC5A HRH1 IGF2BP2 INHBA ITGA5 JPT1 JUN KLF6 KLF7 LAMC2 MAP3K20 MET MMP1 MMP10 MTHFD1L NOP56 NRIP3 NRP2 PDIA5 PLAU PLAUR PTHLH RASIP1 RFTN1 RRBP1 SACK1A SDC4 SERPINB1 SESTD1 SH2D5 SLC16A3 SPP1 SRGAP1 STC1 TCOF1 TGFA TNFRSF12A TRIO TRIP10 TYMP USB1 VEGFA
Column: bjc2013760a.nxml--Gene_name
Caption: the cSCC and 108 were downregulated, which corresponded to 196 annotated genes (Tables 2A, **2b**)  Differentially expressed genes upregulated between AK and cSCC, as identified by both ANOVA and eBayesCDC42BPBS100A6IL4RSPATS2ZCCHC10SRMJAG1JOSD1ZYXNOLC1GLT25D1CTSBYKT6HIST1H2BIHN1LFLNBMAP3K13PLEC1RPS6KA4IFRD2ANKLE2TSC2SLC9A1TESLRRC8AN4BP1DNAJC8PLOD1S100A13PDXKTCF3PVRVPS72PAK2CADRUVBL1TICAM1B4GALT1GPR153HNRNPUZNF697CDC27MARK3CEBPDAP2A2ZBED4CTSLL3BRD9SF3A2HEATR2RFT1SOCS1GTSE1GALEATP13A1VPS37B

Genes (53): ANKLE2 AP2A2 ATP13A1 B4GALT1 BRD9 CAD CDC27 CDC42BPB CEBPD COLGALT1 CTSB DNAAF5 DNAJC8 FLNB GALE GPR153 GTSE1 HNRNPU IFRD2 IL4R JAG1 JOSD1 LRRC8A MAP3K13 MARK3 N4BP1 NOLC1 PAK2 PDXK PLEC PLOD1 PVR RFT1 RPS6KA4 RUVBL1 S100A13 S100A6 SF3A2 SLC9A1 SOCS1 SPATS2 SRM TCF3 TES TICAM1 TSC2 VPS37B VPS72 YKT6 ZBED4 ZCCHC10 ZNF697 ZYX
Column: bjc2013760a.nxml--Gene_name_1

Genes (422): AADACL2 ABL2 ACD ACVR2A ADAM17 AGO4 AK9 AKIP1 ALDH1A3 ALG3 ANKLE2 ANKRD22 ANXA1 ANXA2 AP2A2 APOBEC3A ARG1 ARL5A ASAP3 ASPRV1 ATAD2 ATAD2B ATAD3A ATF7IP2 ATG2B ATOSA ATP13A1 ATP6V1C2 ATP7A ATRIP AZGP1 B4GALT1 BAZ2B BBOX1 BCL11A BCL2L11 BMP1 BMP7 BNIPL BOC BOP1 BPIFC BRD9 C11orf71 C1QC C1orf74 C4orf36 CA9 CAD CADM1 CAMK1D CARD18 CARHSP1 CASP2 CAVIN3 CBX4 CCDC186 CCL20 CCSAP CD36 CD47 CDC20 CDC27 CDC42BPB CDC42EP3 CDC6 CDCP1 CDH3 CDK6 CDKN2A CDKN2B CEBPD CELSR1 CEP68 CES2 CFAP263 CHAF1A CLMB CNOT6L COBL COLGALT1 CPEB4 CREBL2 CREBRF CSNK1D CSNK2A2 CTSB CXCL1 CXCL8 CYBRD1 CYP27B1 CYP2R1 CYP4F22 DAPL1 DCBLD1 DCBLD2 DIAPH1 DMD DNAAF5 DNAJC8 DOCK9 DTYMK DYNC1LI1 EDNRB EFHD2 EGR3 EHD2 EHD4 EIF4EBP1 ELOVL4 ELOVL6 ENO1 ERO1A EXOC8 FAM13C FAM222B FAM89B FAM91A1 FBLIM1 FBN2 FCMR FGFR2 FGG FKBP15 FLG FLG2 FLNA FLNB FMNL2 FNDC3B FTL FXYD5 GALE GALNT7 GAS2L3 GAS7 GCNT4 GDE1 GGTA1 GLDN GLRX GPR153 GPR68 GPRC5A GRAMD1C GTF2H4 GTSE1 H2BC9 HCFC1 HEYL HLF HNRNPLL HNRNPU HPGD HRH1 HS3ST1 ID4 IDE IFRD2 IGF1R IGF2BP2 IL1A IL1B IL33R IL4R ILF3 INF2 INHBA IRF6 ITGA3 ITGA5 ITGBL1 ITM2A JAG1 JOSD1 JPT1 JUN KAT2B KDELR1 KIRREL1 KLF6 KLF7 KLF8 KLHL27 KLK7 KRT10 KRT18 KRT19 KRT23 KRT77 KRT9 KYNU LAMB4 LAMC2 LCE1B LCOR LETM2 LGR6 LHX2 LONRF1 LRBA LRRC4 LRRC8A LTBR LYPLAL1 LYST MACC1 MAP3K20 MAPKAP1 MARK3 MATN2 MCM5 MCPH1 MCUR1 MEGF9 MET MFAP2 MFAP3L MICAL3 MIPEP MLF1 MMP1 MMP10 MMP14 MMP3 MOGS MTHFD1L MTSS1 MUC15 MYOM3 N4BP1 N4BP2L2 NAA16 NABP2 NAGA NCLN NDE1 NDRG2 NEBL NEO1 NFE2L3 NLN NOLC1 NOP56 NOTCH2 NRG1 NRIP3 NRP2 NSD2 NT5E NUP160 OGFRL1 OLFM2 OXCT1 PACS2 PAIP1 PAK2 PALMD PARM1 PCNX4 PDIA5 PDLIM7 PDP1 PDPN PDXK PDZD2 PGRMC2 PHF19 PIEZO1 PIK3C2B PLAU PLAUR PLEC PLK1 PLOD1 PMEPA1 POC1A PPP4R4 PPP6C PRKAR1B PRXL2A PSAT1 PTGS2 PTHLH PVR PXDN PXN PYM1 QPCT RAB27A RAB27B RAD51 RASA4 RASIP1 RBMS2 RCN3 RDH12 RFT1 RFTN1 RIPOR1 RNF26 RNLS RORA RPS6KA4 RRAS RRAS2 RRBP1 RRP1B RRP7A RUNX1 RUVBL1 S100A13 S100A6 S100PBP SACK1A SBNO2 SCEL SCG5 SDC4 SEC14L2 SEC23A SECISBP2L SELENOP SERPINA12 SERPINA3 SERPINB1 SERPINB12 SERPINE1 SERTAD4 SESTD1 SF3A2 SH2D3A SH2D5 SLC16A3 SLC19A2 SLC25A37 SLC26A11 SLC2A9 SLC30A1 SLC35B4 SLC35E4 SLC9A1 SMTN SOCS1 SOCS3 SORBS1 SOX4 SOX7 SPAG16 SPATA6 SPATS2 SPEG SPINT1 SPP1 SRGAP1 SRM STC1 STK25 STX17 SUGCT SYNPO TANC1 TBC1D1 TBC1D2 TCF3 TCOF1 TCP11L2 TDP1 TES TFDP1 TGFA TGFB2 TGFBR3 TICAM1 TIFA TMEM222 TMEM45A TMT1A TNFRSF12A TNFRSF19 TNS1 TOB2 TRAM1L1 TRAPPC8 TRIM4 TRIO TRIP10 TRMT61A TRPS1 TSC2 TTC39C TYMP UBL3 UBLCP1 ULK3 USB1 VEGFA VEGFC VPS26B VPS37B VPS72 WDFY3 WDR5 WDR7 XAB2 XG YIF1B YKT6 ZBED4 ZC3H18 ZCCHC10 ZDHHC18 ZDHHC23 ZNF232 ZNF395 ZNF598 ZNF668 ZNF682 ZNF697 ZNF805 ZNRD2 ZYX
Column: bjc2013760x1.xls-ANOVA-Unnamed_1
Caption: Click here for additional data file

Genes (391): AADACL2 ABHD12B ACACB ACADSB ACO2 ACTN1 ACVR2A ADCY2 AGA AGO4 AK7 AKIP1 ALDH1A1 ALDH1A3 ALDOA ANKLE2 ANXA2 AP2A2 APOD AR ARG1 ARHGAP31 ARHGEF26 ARL5A ATAD2B ATG2B ATN1 ATOSA ATP13A1 ATP6V1C2 ATP7A AZGP1 B4GALT1 BAIAP2L1 BAX BCL2 BHLHE40 BLTP1 BMAL2 BOC BOP1 BPIFC BRD9 BTN2A2 BUB1 C19orf53 C2orf68 C9orf72 CACNB4 CAD CADM1 CAPN14 CARHSP1 CASP2 CBR4 CCL19 CCPG1 CCSAP CD36 CDC20 CDC25B CDC27 CDC42BPB CDC45 CDCP1 CDH3 CDK16 CDS2 CEBPD CEP68 CHP2 CLASP1 CLCA4 CNOT6L COLGALT1 COMP COPA CP CREBL2 CREBRF CTSB CXCL1 CYP27A1 CYRIA DCLK1 DCP1A DCT DCTN1 DDHD1 DDX39A DHRS11 DIPK2A DNAAF5 DNAJC8 DOP1A DPP9 DR1 DSCC1 DYNC1LI1 EDNRB EFHC2 EGR3 EHD2 EIF4E3 EIF4EBP1 ELOVL4 ELOVL6 ERO1A ETS2 FAM107A FAM13C FAM167A FBXL12 FLG FLG2 FLNA FLNB FMN1 FMO5 FRAS1 FTL FTSJ1 FXYD5 GALE GAS7 GATM GCNT2 GGTA1 GIMAP6 GK5 GLCCI1 GLDN GLRX GNL3L GPI GPN2 GPR153 GPR68 GPRC5A GRAMD1C GTSE1 H2AC14 H3C2 HIPK2 HLF HNMT HNRNPLL HNRNPU HPGD HRH1 HTATIP2 ID4 IDE IFRD2 IGF2BP2 IGFBP5 IL20RA IL4R IL7 INHBA INO80C ISG20L2 ITGA5 ITGB5 ITGBL1 ITM2A ITPR3 JAG1 JOSD1 JPT1 JUN KIT KLF6 KLF7 KRT10 KRT77 KRT9 LAMB4 LAMC2 LCE1B LGR6 LIN37 LMAN2 LMNA LMNB2 LONRF1 LRRC8A LRRK2 LSM7 LSMEM1 LYAR LYPLAL1 LZTS1 MAGI1 MAP3K20 MAPK1 MAPKAPK2 MARK1 MARK3 MATN2 MCF2L MDM2 MEAK7 MED10 MED15 MET MFAP3L MGAT4A MIER2 MIF MIOS MIPEP MMP1 MMP10 MRTFA MTHFD1L MUC15 MYEF2 N4BP1 N4BP2L1 NAA16 NAV1 NDUFS1 NFE2L3 NOLC1 NOP56 NPL NRIP1 NRIP3 NRP2 NXT1 OLFM2 OXCT1 P2RY14 PACS1 PAK2 PANK1 PARM1 PCGF1 PDIA5 PDXK PDZD2 PEG3 PGRMC2 PIK3C2G PIKFYVE PIP4P2 PLAU PLAUR PLEC PLOD1 PLP1 PLXNB2 PMM2 PNPLA8 POLG PPM1K PPM1L PPP1R18 PRLR PRPF4 PTBP1 PTHLH PVR QPCT RAB31 RASIP1 RBM14 RERG RFT1 RFTN1 RGS5 RHOQ RNF170 RNF180 RNF34 RNF40 RNFT1 RNLS ROBO2 RORA RPS6KA4 RPS6KA6 RRBP1 RRP1 RSPO1 RTN1 RUVBL1 S100A13 S100A6 SACK1A SCUBE2 SDC4 SEC61A1 SEC61A2 SECISBP2L SELENOP SEPSECS SERPINA12 SERPINB1 SERPINB12 SERPINE1 SERTAD4 SESTD1 SF3A2 SFT2D1 SH2D5 SHMT2 SIDT2 SLC16A10 SLC16A14 SLC16A3 SLC20A1 SLC26A11 SLC30A1 SLC46A3 SLC67A2 SLC7A5 SLC9A1 SMARCA4 SNX13 SNX17 SOCS1 SOCS3 SOX6 SPATA18 SPATA6 SPATS2 SPP1 SPTSSB SRGAP1 SRM SRRT STC1 SYNPO2 TANC1 TCF3 TCOF1 TCP11L2 TEAD4 TES TEX9 TGFA TGFBR3 THOC5 TICAM1 TM9SF4 TMEM144 TMEM230 TMEM45A TMT1A TNFRSF12A TNFRSF19 TRAM1L1 TRAPPC8 TRIO TRIP10 TSC2 TYMP TYR UBAP2L UBE2C UBL3 UCK2 UPP1 USB1 USP30 VAV2 VEGFA VKORC1 VMP1 VPS26C VPS37B VPS72 WDFY3 XPR1 YBX3 YDJC YKT6 YOD1 ZBED4 ZC2HC1A ZCCHC10 ZDHHC23 ZFAND3 ZNF593 ZNF652 ZNF682 ZNF697 ZNRF1 ZYX
Column: bjc2013760x1.xls-eBayes-Unnamed_1
Caption: Click here for additional data file

Paper: PMC3899778
